Paper: PMC4931692
Source: Rummagene, which extracts columns of genes from supplementary tables. Genes are given as human symbols even where the study used another organism, and not in the table's order.

Column: srep29311.nxml--Closest_target_gene
Caption: of 1,991 binding peaks (Supplementary Data 2) and the top 20 are listed in **Table 1**  Top 20 of HIF-2α enriched sites and physically annotated gene lociSLC43A2PJA2GNAQTACR3RAD51L1ADAM23ZNF462EFNA5SUSD5PCDH7NCRNA00158EGR2PDE4ADYX1C1TFAP2AANKRD34C–2ZNF609VTI1AIGFBP2
Genes (18): GNAQ, TFAP2A, ZNF609, SUSD5, DNAAF4, VTI1A, EFNA5, SLC43A2, PDE4A, ANKRD34C, ADAM23, PCDH7, PJA2, ZNF462, IGFBP2, EGR2, RAD51B, TACR3

Column: srep29311-s2.xls-BEAS-2B_ChIP-Seq-Unnamed_5
Caption: Supplementary Dataset 2
Genes (1633): TSLP, FN3KRP, PANK2, GCC2, SMARCD3, DNAJC11, NAV2, BARX1, SLCO4C1, ACOXL, ST3GAL3, ACP7, TCFL5, NELFA, FGFRL1, NDOR1, BARX2, PPARD, HRH4, ERC1, U2AF1, CDK18, ENPP1, APPBP2, MAK, NUP107, TCTA, TRAF5, NAT16, ANKRD31, TIMP2, NT5E, FYB1, CLDN10, DRD2, SPRY2, ZNF561, XCL1, HMHB1, NHS, TEX29, SUSD5, SIK1, HAND1, EPHA3, MYO7A, GNAQ, MUC2, LARP4B, AEBP2, PJA2, SYCE2, CAMTA1, RBM43, LYPD6, FANCD2, ALDH7A1, ZHX3, SCARB1, ZC3H12B, RGS12, SULF1, ACKR3, ZIC3, MYH4, ACTN4, LSR, UNC5CL, KRT2, FGR, KDM8, TMPRSS2, TES, DOK5, DOT1L, GTSE1, PDGFA, PRKN, CEBPB, AARS1, ATF7IP, KLK4, TCF7, ZCCHC24, HRH2, GSTCD, HYI, PRR4, RFC4, CAMKV, ATRIP, SLC10A2, VEZF1, FANCF, ACVR2A, JAK2, ARHGAP21, CTNNA3, ZC3H13, HMBOX1, ASCC1, ZNF841, ROBO2, METTL26, KCNMA1, ZC2HC1A, HPS5, YWHAQ, C6orf58, GEM, TRPC7, PLTP, VAX1, GRIK3, TRIQK, CPXCR1, BAMBI, RYR2, SUB1, TBC1D22A, GLIS1, INPP4A, SORCS2, LGALSL, NRIP1, CACNA1G, NAB1, BCAS1, ANKRD34C, NECTIN3, COL19A1, AHDC1, SORCS1, FGGY, SLC7A11, EPAS1, PLBD2, ANTXR2, CECR2, PGM2L1, HS6ST3, IRAG1, HIVEP2, DTNB, NOL11, ICE1, DACH1, STC2, GABRG1, NF1, TMEM242, SPIDR, HSD17B3, SLC43A2, MVP, KCND2, FZD3, PIK3C3, SFT2D1, MTMR6, COIL, DDR2, UNC5D, SEC31A, COMMD10, RALB, MDFI, CBY3, SPAG17, HGF, NAA35, CISD1, PCDH18, ZBTB38, MCM5, IRF8, TRIML1, PLXDC2, CCDC32, ESM1, HTR1B, OGG1, IGF2BP2, KCNQ1, CHCHD6, DNAAF4, CACNA1B, PCDH17, RXRA, RBFOX3, RPTOR, AKT1, PRKCH, TNFRSF12A, PTTG1IP, ARHGAP5, NKAIN3, SLC25A30, GCFC2, PCDH9, NOC4L, TSR1, RFC3, ABLIM2, KIF22, MN1, GPT2, PLXNA2, DYSF, SNAP91, DRC3, CDC16, GATAD1, KLF13, CFAP44, IPCEF1, TMEM135, ATP6V0A4, LY86, CEP57L1, PRRC1, QSOX1, FSCN1, KDM2B, MYO1G, PDE1A, PPP2R2B, MTF2, NCOR2, DDX54, CTTN, TOX2, MAP2K3, NACC2, MAP4K3, CDH9, SETBP1, PPP1R9A, ADAMTS6, HSD17B2, CRCP, RAMP3, PIP4K2B, BASP1, PERP, ERGIC1, PHLDA3, ZNF184, PCDH7, SORBS2, DNAAF8, FZD8, SCN10A, CPNE5, NCS1, PLK2, MAT2B, CAV2, TLE4, RCHY1, SREBF2, NEGR1, RABGGTA, SPG11, NFIC, NOX3, CDH8, ZBTB20, SLC34A2, CHD8, CCDC85A, FGFR2, AP3B1, SIL1, PKIG, MMP8, DYNC2H1, PIAS4, CTBP2, PROK2, GSK3B, USP47, POMK, TOM1, ITCH, POLR3K, NRSN2, NELL1, AKR1D1, ZNF334, SH3RF3, PDE4A, WIPF3, KCNH8, TRMT11, CREB3L2, TRAF2, MRPL57, TRIM29, EML1, LEMD3, LRIG3, LMO7, IFFO1, ZFTA, LATS2, NAF1, ZFAND5, KIAA1549, KIF16B, PHACTR1, CPEB1, TNFAIP2, MYO3A, LIN9, RALGDS, LPGAT1, ABCA12, SLC29A3, PPIF, FLRT2, TCF7L1, NEIL3, GNAI3, BLTP1, RNF121, SHH, NDUFB4, KREMEN1, SASS6, MIDEAS, ITPR1, DENND3, INSIG2, RANBP10, ZFP41, ATP9A, CTTNBP2NL, MYO10, VEGFA, TMEM131L, CAPN14, CNIH3, ST3GAL4, PIEZO1, SLC26A9, NIFK, ZCCHC2, ASPG, PGRMC2, EGFL7, CHL1, SMAD2, PBX3, SUMF1, OR6P1, KBTBD2, SLC29A1, CUEDC1, ZNF169, CDH4, SOCS6, DNAH5, AGO2, SUMO2, FRZB, FAM50A, HTR1D, MCM9, SHANK2, THEMIS2, PCMTD1, PTPRD, CPQ, REEP2, EHMT1, SDF4, TBXT, GRK6, TAFA1, LRP1B, ASB18, ARHGAP18, PCSK5, CTNNA2, C7orf25, ARHGAP26, CARS2, FBRSL1, ATP11A, RRP1, ABCA7, PPP1R12A, EDDM3A, NRG3, CSMD3, GNG13, CACNA1D, TNS3, PDE4DIP, SPINK1, PLIN2, ALDH8A1, TBC1D20, AFF3, RASGRP2, PAX2, RYR3, RAP1GAP2, VSTM2L, GLI2, BRI3, FARP1, CDC123, NAALADL2, DHX36, ANXA11, KIAA0319L, DGAT1, MYO16, AKAP10, CELSR1, APIP, SIRT5, TMEM182, STK10, SLAMF6, TSPEAR, ARAP2, CABLES1, CD1A, PRPF18, SLC4A8, NUTM2F, SLIT1, KIRREL3, CYP4F22, PDE1C, FBXO32, FAR2, ARRDC3, SH3RF2, E2F4, NFIX, UACA, LONRF1, EYS, IRF2BP2, DMBX1, ELAVL2, COG6, ABCC4, OR6A2, SEMA6A, C4orf33, SLC5A6, THADA, LHX6, SPAG9, TSLIG3B, ARHGAP32, GBX2, PLD2, DPP6, CCAR2, GDF10, SH3TC1, POLR3E, TGM6, PTPRC, RHOJ, AHRR, TLX1, RELL1, ACSBG1, CCDC91, COL12A1, ZNF385D, EN1, SCCPDH, OR1S2, YPEL5, RNF213, PITX1, CNST, PDLIM7, RB1CC1, SIX2, EPHB1, CCDC116, MSH3, CLK3, MTCL2, CKAP4, AHI1, AP5S1, ACSL6, PGPEP1, ZNF727, AMPD3, CLHC1, CNOT8, ARHGAP19, SDK1, E2F8, MMS22L, NXPH3, STAC, MAMSTR, GULP1, FOXK1, SPIN1, DNM1L, SEL1L, FES, CACNA2D3, SPTBN2, RSPO2, JAG1, MSRB3, SEMA5A, UBASH3A, NRXN2, ZRANB1, SH3PXD2B, TNFSF15, UBE3C, CHRNA9, ESRRA, LCN9, ELFN2, ZNF566, RARB, LONP1, MORC1, TXN2, SCN4A, GLI3, CDK5RAP2, CHID1, ARHGEF11, CFAP119, RABGAP1L, PTCD2, INTU, C21orf91, SPART, TMEM268, ABCB8, GGTLC1, ANAPC2, NEDD4L, RABGAP1, ZEB1, EIF2S2, OTOP3, UNC5B, LRP12, LNX1, POLR1D, PPP2R5C, PPP2R2D, PPFIA1, RUNX3, ADRA1A, TOX, ATP4B, VKORC1L1, ELAVL1, DCTN5, PAK6, CHKA, MYBL1, CRP, PID1, NR1D2, RNF38, ASAP2, CCDC61, CAPS2, MYOC, HELZ, ZFP42, HK3, TGM2, NPTXR, ADAM23, UQCRQ, EGFR, RTP5, COL23A1, DCBLD1, PDGFRB, LIPC, C2CD4C, LARP1, CNTNAP4, TMEM108, ANK1, PMEPA1, KIAA0753, TLE3, RAD50, PDE4D, MYRIP, ANKS1A, GDF6, KLHL8, PALM2AKAP2, ALCAM, UPB1, STK3, GTF3C5, LIPA, FGD4, PPDPFL, EPHA4, HACE1, BMPR1A, EDNRA, IRF1, NDEL1, ZNF804B, SLC30A6, ZNF529, ERICH1, MAN2A1, CPEB2, SSTR1, GASK1A, CHRNE, HNRNPL, ADAMTS16, RPS6KA5, ZNF649, EPHA2, SLITRK1, ME3, ZMYND8, CTNNBL1, GYPC, PPARGC1B, PAG1, TDRD3, UBE2NL, GPC6, COL18A1, CNTNAP5, SLC25A13, IL2RB, RGS3, SYT6, IL10RA, LRCH1, SYMPK, DDIT4L, ACOX3, RNH1, PLEKHH1, HDAC9, MDH1B, ANKFN1, ENOPH1, CDH5, METTL25B, ATP6AP2, IGFBP5, EXOC2, POLR3A, RIMBP2, RAB24, DOCK3, ABCA2, LANCL2, FCGR2B, ANKRD30A, MCHR2, GDPD5, METRNL, ATRNL1, B4GALNT1, PLEKHA5, PTPRU, ABCA8, MYEOV, TNFRSF10D, NAMPT, PROCR, MYO18A, FBP1, LCTL, LRSAM1, RBBP8, EFCAB5, OVOL2, REEP3, ST14, SYNPO, LYN, CALML3, HTATIP2, RARA, RPS6KA4, ZNF623, BTBD7, TBXA2R, POLR3H, BICD2, CTNNA1, HEATR6, SLC39A11, SOHLH2, SDHA, GFOD2, TIMM44, SLC25A27, ELN, FHOD3, CUL4A, WASL, ZNF652, ARL4A, SOX14, SLC45A1, EEPD1, PDXK, EOMES, PDGFC, FRMD4A, SYNDIG1, SLC38A3, PHB1, FAM86B2, CRLS1, SLC12A9, KCNC2, WIPI2, ADAD1, AKAP6, TEX15, CRISPLD2, NT5C1B, MPZL2, KIF2B, AGAP1, WTAP, STX11, SETD5, PACS2, ARID1B, NALCN, C12orf43, NSG2, ZBTB16, HSDL2, POU6F2, LAMB4, SLC4A10, ADRA1B, EFEMP2, MIGA2, TRPC4, SRCAP, IL16, CDC50B, DYNLRB2, PHYHD1, ATP1B1, SAV1, RAB6B, KLHL29, ERMAP, LRFN5, SGK1, CYTH1, UBE2Q2, CNTN4, KRT13, DIDO1, CKB, NHSL1, MTAP, YIPF7, IGFBP2, ALKBH3, PDE10A, ZNHIT6, EEF1B2, UBASH3B, GSDMC, TTLL1, DNAJA3, EEIG1, UPK1B, IL1RAPL2, DMAC1, CD44, FBXO31, TAFA4, GTF3C1, ZNF517, GPHN, JUN, KRT7, ADAM12, CCDC146, GDF7, NCR2, APC, DAPK1, SUN5, OLFM1, SOX9, POM121L12, PLA2G4D, SPATA31E1, KCTD21, RRP9, THAP4, METTL24, CFAP95, OAZ2, SCG2, NEK3, IL20RB, FADS3, SMC6, DDAH1, SLPI, SRSF6, MNAT1, C1QTNF2, LARGE1, UNC13C, CWF19L1, ANKLE2, TNRC6A, DDX23, NUP85, BTBD16, NEIL2, UNC5A, IL7, NEK10, RTL3, SLC35B3, NAPG, C9orf50, TGM7, PLEC, TMEM158, MAP3K7, ALG10B, FBXO28, PSTPIP1, SDHAF3, TRRAP, SORBS1, RHPN1, CFAP54, CPNE2, PRSS1, EPX, RBPMS, PRKCI, AUTS2, FGF14, SIAE, CDC42EP2, SLC26A7, ATG2B, ZFHX4, BICD1, CFAP100, KLHL21, ULK1, SSUH2, RAB38, PDE7A, CNNM2, PIK3C2B, VAMP8, CSF3R, UPP2, PFKL, CPT1B, ASB16, SFXN5, GRIN3A, PDZD2, DOP1B, TMEM232, REG3G, SOBP, GUCY1A2, PPHLN1, SASH1, CCDC141, EXD3, RPS29, STRBP, CDYL, ATP2A3, UBE2E3, FAM209A, CCDC40, POLE, ZER1, NBEA, CPLANE1, ARID4A, TACR3, DIP2C, CACNA2D1, FANCA, SHLD1, ITGA2, LINGO2, ATP7B, EHF, RDH13, BCAT2, EMSY, STXBP4, GTF2IRD1, DUSP23, RBPJ, DHX34, CD28, TAF4, TPD52L2, PPP2R2C, PTPN11, MARK2, PPP6R1, HYPK, CITED2, ARIH1, TPST1, GPD1L, MMD, COTL1, NUDT4, STRADA, RASAL2, TOMM40L, ACOT8, GNGT2, GLCCI1, PAICS, NTRK2, NAXD, GNG4, FUT9, H2AC20, NR6A1, SUDS3, UBE2O, TWSG1, ST8SIA1, RGS9, CTCFL, DAB2, AVL9, HIVEP1, SLC44A1, CLEC4E, CLXN, KCNQ2, HMG20A, SCAF4, CACNA1H, ANK3, AAR2, PKM, BCR, TAF11, KCNQ4, MICAL2, NCAM1, CADM2, DNALI1, ID3, PDIA6, DOLPP1, DECR1, FLRT1, CELA1, H3C6, PEBP4, BBS1, MED13L, CWC22, KANK1, OSBPL5, SWAP70, DGKI, SALL4, DAD1, PSMD6, GNB2, CXCR5, IFFO2, SMAD6, EDNRB, GK5, CENPC, DOCK5, SGMS1, FZD2, TNS4, CDH11, FGF9, F3, CTIF, RAD51B, AGPAT2, SIPA1L3, ABCF3, EIPR1, BRD3, SV2B, RUMY4, MAEA, IGFBP1, ZRANB3, OSBPL11, SVIP, H1-2, EEFSEC, TFDP1, AXIN2, PTBP3, TRPM6, NR2F2, FAM114A1, MED22, ROCK2, NPHP4, PSMC2, PTPN22, DERL3, MKKS, TNPO3, PLXNC1, C2CD2, OSR1, NDST4, IRX1, FOSL2, EPB41L4B, ABI3BP, SUCLG2, NEK6, HAUS8, CACNA2D2, CCDC43, ZEB2, TGIF1, PLA2G10, TRAPPC10, XYLT1, PSAT1, SEC11C, BOD1, NHLRC3, GABRR2, PRMT2IP, VAV2, UPK3BL1, VPS53, TBL1X, MSR1, SULT1A1, PRR14, NXPE2, URGCP, SOS1, CRACR2B, PTPRE, FANCC, CHRNA4, IRAK1BP1, SLC22A15, IMPA2, FAM110A, TOR4A, ZNF521, INPP5A, TOM1L2, GBA1, ARFGEF2, CHRM1, DYRK1A, ACAT1, ZNF423, EGLN1, EPDR1, ITFG2, AOPEP, SLC22A11, KCNMB2, BRINP3, SYT2, LRRC14B, CA8, TBX21, TBC1D10A, CARD11, MATN2, PHLPP1, LPP, FSTL4, LAPTM5, SERTAD4, IQGAP2, SLC30A5, STPG4, LOXL4, TTC13, TMPRSS15, CELF1, VKORC1, CA10, PTPRS, SNX16, ZNF507, CELF4, RASA3, CALML5, TENM2, FHIT, RMDN2, GCG, ERCC1, PDXDC1, SLC28A3, MLLT10, CDH3, FKBP15, SNCG, RTN1, MSX2, TFAP2A, NID1, LAMB3, CAMK2B, FAM163B, DNM3, ARAP3, ADCK5, PPP4R1, CYP2E1, SLC27A1, PRKAG2, ANKRD11, GOT1, ZNF251, CXXC5, MMUT, GRM1, PCGF5, CEP170B, SLCO3A1, PICK1, KIAA0232, ETS2, TYW5, SPAG16, RGSL1, TP53I11, PAPSS1, PEMT, VIPR2, PGAM1, NEMF, DDHD1, FGF3, ALPI, FCHSD2, QKI, SNRPE, PYROXD2, BICC1, HECA, PCLO, CRTC1, ABCB9, RFPL4B, SWT1, SPR, ZNF236, EXT1, TTLL8, SLC2A3, SEMA7A, COL5A2, ABR, THUMPD2, APOB, SAP18, NFKB1, POU2F1, TUBGCP5, MTDH, MVB12B, MOXD1, GOLM2, B3GAT1, KCNK13, SCML2, MED30, UBA7, COL1A2, UTRN, ALPK2, MYO15A, PPP2R3A, PANX2, TSPAN11, THBD, SLF1, NCDN, GABPA, PTPRG, RASSF4, ULK4, GALNT18, ZNF703, OPA1, TMEM212, DICER1, KLF12, FAM78B, DENND1B, CNOT1, KCNJ12, FBLN2, ADGRL3, BCL2, CCDC62, MEX3B, RASGEF1B, UBXN11, WWTR1, MAP3K4, MRPS31, TMTC2, TUSC3, ZNF462, SLC25A45, DNAH9, USP26, THBS2, KATNAL2, TATDN2, TRIOBP, SEMA4D, GNA13, BCL11A, SUMO1, STAT5B, SAFB2, IGSF8, GYS1, QDPR, PCDH15, ZBBX, HERC3, CNTN6, IL10, ASPH, GDPD1, TASOR, PRELID2, GPR137B, DAB2IP, FAM241B, ZNF706, SS18, SLC2A7, MYORG, PRDM1, TNFSF10, TRIM11, OLFML2A, SMIM7, ZFP64, SND1, TOP3B, PPP4R2, NR4A2, EIF4G3, RHBG, BAIAP2L1, SSH2, CXCL8, HNF4A, ROBO1, TLR4, CNOT2, FGF1, ESYT2, KCNT2, CDK14, RELB, SIPA1L2, UBE2E2, ISM1, CCDC171, KCNJ3, IRX4, SLC38A6, JARID2, NRXN1, PLXNA4, PTMA, DOCK1, MINDY3, OBP2B, PHKA1, STRA6, SBSPON, IL10RB, APBA2, RWDD1, SEZ6L, ZNF268, COL15A1, CENPE, ALX4, ZBTB8A, STXBP5, EWSR1, MBOAT1, ABCC11, AKNA, SLIT2, SPIN4, NRG2, ZNF479, PLIN4, ELL2, LCLAT1, AGTR1, ADAMTS12, GTF2A1L, ZNF365, FAM20C, KIF26B, TRPT1, BAHCC1, SULF2, UHRF1, LARS2, RFLNA, METTL16, THSD7A, MAPK8IP3, SHISA5, WHRN, GMDS, SOX10, RNLS, C8orf34, CASZ1, RTN2, SLC44A5, PARD3B, SHPRH, MICALL1, CCM2L, COL27A1, NINJ2, FOXN3, GBE1, MBD5, SARDH, ADCY2, FGF4, PRKCB, SNX2, DCAF12L2, CDC42EP1, BCAN, ZNF536, TRIM9, CDH7, CPZ, CDH6, STRIP2, TNIK, A1CF, KLF6, PPP1R7, TCF12, TG, BOC, STON2, IGFBP7, UBE2D2, PTPN12, FKBP4, PRDM5, UBE3D, OCM2, P2RY6, LMX1B, PRG4, SHC3, ZNF609, GSG1L, VTI1A, SLC28A1, DDX47, SMCO4, THRA, ZNF143, SULT1A4, ADGRB3, CACNA2D4, FAM181A, SELENOK, ASCL4, DDX60L, PREX1, TFB1M, CENPK, BMF, PARN, FBN2, HSD17B12, MACROD1, PCDHGB7, SMAD5, CACNB2, CDK12, KCNH1, ZDHHC11, CEP112, SYK, PXDN, MYO3B, GNAI1, FAM110B, LPAR1, NRBP2, CHAT, XRCC6, GLRX, TPM1, WWP2, BFSP2, PTGES, MGAT5B, SNX9, COX6B1, MAST4, ADAMTSL3, MRPL21, WNT7B, TRIP13, DENND1A, CPNE4, EFNA5, BTBD9, ARSJ, ACTL7B, SH3BP4, PITPNC1, VPS13B, SPECC1, RPS21, YWHAH, FKBP6, SP4, ITPKB, SERP2, SLC17A5, MSI2, SOX5, REST, AFAP1, HOXC10, RNF180, TMEFF2, SMPD3, ENTR1, PRRC2B, KRTAP17-1, SLC16A7, WNT3A, MTUS2, CNNM4, DYNC2I2, WDR20, RPLP1, ARHGEF9, MRPL46, SMARCC1, EGR2, TONSL, ELF4, DAB1, AFG3L2, STARD13, MAN1A1, VPS4B, ZNF790, TSPAN15, XIRP2, UTP18, NIF3L1, ASB3, PDCD11, RASGRF1, PLEKHG1, FMN2, SLC17A9, DCLK2, ADCY9, ZNF80, SLC25A10, AIFM3, PLEKHA2, AGAP3, SP3, LUZP2, NFIA, NGEF, RPL27A, SUCNR1, POFUT3, ENO1, PLCB3, ZMAT5, ANXA1, SLC22A5, SUGCT, CERS6, PRNP, PPIL2, AGTPBP1, ADAMTS17, B4GALNT3, OLFM4, SACK1B, SOX6, OSBPL2, RFX2, RMND5B, BATF3, MAST2, ZCCHC4, URM1, POLR1F, PEX14, CDKL4, RUFY1, ATP8B4, SLC15A1, TUB, CACHD1, CST7, CADPS, TMEM255B, ZNF416, CIMAP2, HAS2, ZSCAN25, WSCD1, NDUFS7, ABCB6, QSOX2, ATP8A2, GUCY2D, NUBPL, TCF7L2, USP13, NISCH, TTC28, TMEM222, PTPRQ, MARCKS, UBE2H, RC3H1, KCNB2, DSCAM, ST6GALNAC5, OTP, NTN1, SERBP1, HMCN1, GLT1D1, GRIP1, FZD1, LRRC2, HEY1, SLC38A1, PRR11, ZNF276, KCTD10, ARHGEF12, EFNB2, PDCD6IP, RIPOR3, PDHA2, ADGRL2, ID4, NAA40, MS4A8, GRIA4, AGBL1, FOXD3, TBX3, SSBP4, COL6A6, PYDC2, TNKS, ATP23, EPHA6, RBBP6, TPO, TAFA5, FLI1, ULK2, CCDC85C, SIRPA, LNPEP, RBM10, NSUN6, RYBP, KATNIP

Column: srep29311-s2.xls-786-O_ChIP-Seq-Unnamed_5
Caption: Supplementary Dataset 2
Genes (472): TNFSF10, UBC, ERGIC1, GPR15LG, TBXAS1, SQOR, LYZL1, DOK5, NAT10, ZNF611, AMPD2, NARF, CFAP47, TAGLN2, WWOX, ATP9A, CGA, MARCHF10, ALCAM, SLC44A3, SYT8, TLR4, MYEOV, RSPH9, DNAH5, CUL4A, PDLIM4, RIPOR1, NENF, PKM, MYH13, MYH9, ADAMTS16, DIP2C, ITIH5, VPS13D, FAM3C, LRRC75A, KRCC1, GDF6, CROCC, SLC15A4, SLC28A1, EBF1, ZNF281, ANKRD55, ATG101, ARHGAP26, GBA3, GADD45B, FOSL2, COL8A1, SLC7A5, BANP, COG2, SLC4A4, TRHR, ALDH18A1, TMEM141, SHB, BHLHE40, BICD1, DNMT3L, FOXE1, CADM2, BNC2, RPUSD4, PIP4K2A, CD46, MFNG, VAV3, FZD8, FHL1, AMPD3, H4C8, IFTAP, CUEDC1, IRS2, TGM2, MAF, EGLN3, HK2, ITGB5, PARD3, BID, ADAM12, RIT1, CTNND1, LHFPL7, LY6K, CSPG4, INHBA, TSPAN33, EGFR, KDM4B, HIPK2, SH3GL1, FCGR1A, HNF1B, COL4A1, PPEF1, PRKCA, GEMIN7, SLC43A3, DHCR24, FUT9, RBMS1, SH3BP4, ID2, DYNLL1, AMOTL2, TRIB3, ST3GAL3, CD70, DPT, LDHA, DIRAS2, SYTL2, FOXN3, DNAJB6, CUX1, FRMD4A, TRAPPC9, KCNMA1, DGCR2, MOB3A, FAT4, LRRC20, TSLIG3A, DNMBP, PXDN, LPCAT1, SLC6A6, CCN1, UBE2E2, LYZL2, NRXN3, RPS14, LITAF, CPA6, NR2F2, DYNC2I1, CABLES1, SCT, NRBF2, PAG1, MME, MGAT5, SEMA4F, ARHGAP35, MET, RERE, RAP1GAP, EPS8L2, LMF1, DAPK1, HSF2BP, SERPINE1, MAP3K8, KIF14, DLG5, STX8, RGS20, MTUS1, NRDE2, CAMK1D, TMEM44, RAD51B, RAD54B, CTNNA3, TMCC1, NPEPPS, RAMP3, SULF1, STEAP3, PLIN2, DNTTIP2, H2BC11, PARL, SEC14L1, RB1CC1, ZP3, OSBPL3, NDST1, AP1S3, ROPN1L, KANK1, ECE1, KCMF1, RND3, USP9Y, SPMAP2, SEMA5B, GRAP2, ALDOA, UBAP1, PTGES, ETS1, PLOD2, TM9SF2, KDM3A, CCDC91, SUMF1, COL6A3, FNDC3B, GNA13, PDGFB, SCARB1, DLGAP1, CREB1, ZNF32, MRPL45, CSNK1G3, SLIT3, TRIB1, DPYD, SS18, XXYLT1, DHFR, DAB2IP, SLC2A1, MYOF, UBR4, RIPK2, TFRC, RIN2, SLITRK2, UBXN10, CACNA2D3, DDIT4, FHIT, PHACTR1, FSHR, TARS1, LRRC43, SOX1, CLK3, ADTRP, RNF141, NOTCH1, CCNK, MGLL, CCN4, LRATD2, PGPEP1, PCBP3, IBTK, TPTE, MAB21L3, CEBPD, IL1RAP, OR2A1, ZHX2, MTX2, EDN2, RARA, ASAP1, RIPOR3, CERK, IRS1, NSUN3, SLC2A3, MALL, TM2D3, LCA5L, CA12, UGT1A6, SYNPO, ERRFI1, FAM107B, RORB, CP, CITED2, RASSF4, HS1BP3, CYP26B1, PTGS1, MYL4, PRKCE, FBXO17, MAEA, IFNAR2, UBE2D2, SUSD1, LARS2, C1QL1, NEDD9, SYK, NTPCR, HORMAD2, ITPR1, FLNC, PLB1, IRF2BP2, ZFPM2, ST3GAL5, NR6A1, TRIP13, PRKAG2, COL18A1, PFKP, SLC39A11, MGRN1, SPTBN1, ZNF365, PXN, AHR, ZDHHC7, CSRNP1, IGFBP3, TGFA, PARN, DAD1, STX16, PTPRR, KCNIP1, TLE1, SOST, GTF3C1, ZNHIT1, NOP14, SERP2, PFKFB3, RNASET2, STC1, GAL3ST1, ANXA5, SMIM3, GDNF, POFUT4, HAVCR1, TTYH3, ARHGEF6, ARL6, TRIO, GAS2L3, SLC28A3, DLG1, DNM2, SERTAD2, NREP, TSNARE1, PDS5A, RTP4, CRISPLD2, CCDC183, TAS2R1, SPAG4, SEMA4B, CFLAR, CXCR4, MYO16, GAD1, APOL1, MRPL1, ARRDC3, UNC93A, FABP6, HM13, ROR2, LATS2, SLC38A1, TPST2, WT1, BMAL1, BTBD3, LNX1, WWC1, LOXL2, RUNX2, HPCAL1, PCDH11Y, AHDC1, NDRG1, SPRY3, SDHA, MDGA2, EFHD2, PDE10A, CDK19, DNAJB12, WDR72, SPP2, RGPD1, THNSL1, SORBS1, TNFRSF10B, CADM1, SLC7A14, LRIG3, DENND2A, ROR1, STC2, PDXK, TSPAN2, PRIMA1, SMAD3, AK4, HOXB9, PDLIM2, NRIP1, KIRREL1, NFIL3, CMIP, EYA2, RUNX1, CDCP1, CUBN, PLCXD3, KLHL36, MICAL2, ZFHX3, MRPL14, COPS8, HIVEP3, ANXA4, PITRM1, TLN2, RASSF7, ZNF395, CBLL2, HILPDA, TPM1, CDK18, COL1A2, OSMR, HECW1, MOAP1, P4HA1, EFNA5, ZNF608, VAC14, SP5, CD83, ARHGEF5, QRSL1, GABRR2, TMEM123, SIPA1L3, UPP1, STAC, SVIL, FAM53B, TBL1XR1, NSUN4, NOG, KHDRBS2, KRABD3, DCAF12L1, CCL20, ARL4C, CAV2, SEMA6A, ADM, UBE2O, LDLRAP1, DYM, PGRMC2, ZNF33B, THEMIS2, ZEB2, ALPL, NIFK, PDIA2, GSE1, TGFBI, CCR6, UGCG, IL23R, PAWR, SPTSSB, BTBD16
